Paper: PMC6895695
Source: Rummagene, which extracts columns of genes from supplementary tables. Genes are given as human symbols even where the study used another organism, and not in the table's order.

Column: mmc4.xlsx-Table_S3D-Gene_Name; mmc4.xlsx-Table_S3E-Gene_name
Caption: more of these ratios (Storey q value <0.1, t test; Figures 3A and 3B; **Table S3**)  Table S3. iPSC Gene Signatures Associated with Cardiac Differentiation Fate, Related to Figure 3(A and B) Differential expression between iPSCs differentiated to CMs and iPSCs differentiated to EPDCs using multiple thresholds.(C) Differential expression analysis using 30:70 CM/EPDC ratio as threshold.(D) Description and supporting literature of 91 signature genes in iPSCs.(E) Regression estimates showing the associations between signature genes and %CM populations.(F) Associations between genetic variation and differentiation outcome
Genes (85): ALDH1B1, APOE, ATP5PB, B4GALNT4, BTBD17, CALU, CCBE1, CD4, CD82, CDK13, CLDN3, CMBL, COL8A2, CSDE1, CTNNBL1, CYB5R1, DDX11, DDX27, EIF6, ENPP5, EXTL2, F2R, FAF2, FAM32A, FBXL15, FBXO5, FKBP15, FOS, FSTL3, GDF1, GNAI2, GPR176, GSK3A, HACD3, HSPH1, IKBIP, KLF10, LENG1, LMAN1, LRFN1, LRFN4, LRRC47, MCM6, MED10, MGAT1, MICALL2, NCKIPSD, NPTX2, OTUB1, PIDD1, PIP5K1A, PLRG1, POLR3A, PRCC, PURG, RAB5B, RABL6, RANBP9, REX1BD, RHPN1, RNF31, RPS15, RTN4R, SCN4B, SELENOH, SHLD2, SMAP2, SMARCE1, SNRNP200, STT3B, SYTL1, TAF12, TGFBI, TLE3, TMEM259, TSHZ3, TTI1, UBN2, WFIKKN1, WFS1, WRNIP1, YES1, ZNF219, ZNF407, ZNF670
